Gene lists read by software from the paper's tables and supplementary files (Rummagene). Names were converted to human gene symbols, whatever the organism studied; row order is not kept.

Genes (10): PTPRC, VCAM1, ITGB1, NT5E, ICAM1, ALCAM, KIT, CD34, PECAM1, THY1
Column: 441_2012_Article_1360.pdf-2-Unnamed_0; 441_2012_Article_1360.nxml--Cell_surface_marker
Caption: = 4. Both FBS- and PL-cultured ASC stained positive for stem cell-associated markers CD29 (β**1**)  Cell surface marker profile of FBS and PL-cultured ASCLin-1CD29CD31CD34CD45CD54CD73CD90CD105CD106CD117CD166HLA-ABCHLA-DR

Paper: PMC3316780
